Source: Rummagene, which extracts columns of genes from supplementary tables. Genes are given as human symbols even where the study used another organism, and not in the table's order.

Genes (11): RPS17 RPS18 RPS19 RPS20 RPS21 RPS23 RPS24 RPS25 RPS26 RPS27 RPS28
Column: Beilstein_J_Org_Chem-21-348-s001.pdf-1-S16

Paper: PMC11833175
